Source: Rummagene, which extracts columns of genes from supplementary tables. Genes are given as human symbols even where the study used another organism, and not in the table's order.

Genes (695): ABCA1 ABCA13 ABCA8 ABCC2 ABCC4 ABCF1 ABHD10 ABL2 ABT1 ACACA ACAD11 ACO1 ACOT12 ACOXL ACSM2B ADAM32 ADAR ADCY9 ADH1B ADRA1D ADRM1 ADSL AFDN AGXT2 AHI1 AHNAK AHNAK2 AIFM2 AIM2 AIMP2 AIRE AK7 AKAP12 AKNA AKR7A2 ALB ALDH3A1 ALDH4A1 ALDH7A1 ALK AMOTL1 ANAPC5 ANKAR ANKZF1 ANLN ANXA11 ANXA3 ANXA6 ANXA7 AP3D1 APBA1 APC APOH ARHGAP11A ARHGAP24 ARHGAP42 ARHGEF15 ASZ1 ATAD2 ATAD5 ATP5F1B ATP5PB ATP5PO ATP6V0A2 AVPR1B BAIAP2L1 BAP1 BCAS2 BEND4 BICC1 BIN2 BLTP2 BMAL2 BMP2K BMS1 BOLA1 BRCA2 BRD7 BTD BTN2A2 BUD13 C12orf42 C2CD2 C6orf118 C6orf132 CACNA2D4 CAP2 CAPZA1 CARTPT CASKIN2 CASP8 CATSPERE CCAR2 CCDC110 CCDC81 CCHCR1 CCL25 CCN2 CCNA2 CCR5 CCT6A CD180 CD300LF CDC42BPG CDC5L CDCA2 CDK13 CDKAL1 CEACAM7 CELSR3 CENPE CEP170B CEPT1 CFAP61 CHD1L CHGB CHMP2B CHST9 CIT CKAP5 CKB CKM CLEC16A CLNK CLSTN3 CMTM8 CMYA5 CNBD1 CNOT12 CNTLN COL6A2 COPA COPE COPS8 COX10 CPSF3 CREB5 CSF2 CSF2RB CTNNA3 CTNNAL1 CTNND1 CTPS1 CYBA CYP17A1 CYP19A1 CYP1A2 CYP2E1 CYP3A7 DDHD2 DDX5 DECR2 DEFB1 DENND1A DENND2B DEPDC5 DLGAP5 DLK1 DNAH10 DNAH3 DNAH5 DNMBP DOP1B DPH1 DPP3 DRP2 DSC3 DSG1 DSG3 DSP DTX3L DYRK3 ECT2 EGFR ELAC2 ELN EML4 ENDOD1 ENDOG EPS8L1 ERCC2 ERCC4 ERCC6L ESR1 ETFDH EVC2 EXO1 F13A1 FABP7 FAM120B FAM177A1 FAM186A FANCA FANCE FANCG FARS2 FASTKD1 FBRSL1 FBXO16 FBXO34 FFAR1 FGG FKBP4 FLG FLG2 FNBP4 FNDC7 FOCAD FRA10AC1 FRK FRMPD1 FSAF1 FTSJ3 FUT3 FUT6 FXR1 FYB1 FZD6 GAGE12J GAS2L2 GIPC1 GJB2 GLIS1 GNPTAB GOLGB1 GON4L GORASP2 GPRC5A GPSM2 GRIN1 GSDMC GTF2E2 H1-2 H1-3 H1-5 HAT1 HAUS4 HAUS6 HBB HBD HCFC1 HECW1 HELZ2 HIPK4 HLTF HM13 HMGN5 HNRNPA1L2 HNRNPUL1 HOXD3 HOXD4 HRG HRNR HSD17B7 HYPK IARS1 ICAM3 IGF2R IGFL1 IGSF10 IL6 IMPDH2 INPP5A INSR IRS1 IRS4 ISLR2 ITGA4 ITGAL ITIH2 ITPKB IWS1 JMJD1C KCNJ1 KDM4C KERA KIAA0408 KIAA0753 KIF19 KIF1A KIF1C KIF26A KIF4B KIF9 KLB KLF10 KLK14 KLK2 KLK9 KNSTRN KRI1 KRT32 KRT36 KRT78 KRT79 KRT80 LAD1 LAIR1 LARP4B LCE1E LCE3A LCN6 LCP2 LIG1 LMF2 LMOD1 LOXL1 LPP LRIF1 LRMDA LRP2 LRR1 LRRC1 LRRC31 LRRC43 LRRC45 LRRFIP2 LRRK1 LRRK2 LRWD1 LSR LY75 MAGEC3 MAML1 MAP1A MAP1B MAP2K2 MAP2K3 MAP3K21 MAST2 MCM6 MCUR1 MDC1 MDH2 MDN1 MEAK7 MEF2D MEFV MELK MFSD6L MGME1 MIA3 MICU1 MIDEAS MIIP MISP MLH1 MLKL MMP20 MMP26 MMP8 MMRN1 MOB3A MORC1 MPI MRPL15 MRPS10 MRPS16 MRPS17 MSH2 MT1H MTG2 MYH15 MYH2 MYH7 MYNN MYO3A MYO6 MYOM3 MYOZ3 MZT2A NAA25 NAAA NAALAD2 NAALADL2 NAP1L3 NARS2 NCAPG NCAPH2 NCKAP5 NDE1 NEFH NES NFATC2 NFATC3 NFATC4 NIFK NKD2 NMI NNT NOC3L NOLC1 NRP1 NSD1 NSD2 NSL1 NUCLEOLIN NUDT12 NUMA1 NUP107 NUP88 NXPE4 OARD1 OGDHL OGFR OIT3 OLA1 OR2M7 OR51A4 OR51B6 OR52B4 OR52M1 OR5D14 OR6C1 ORC1 OTC OTUD7A PAK2 PALMD PARK7 PBK PCCA PCDH12 PCDHA4 PCDHA8 PCDHB13 PCF11 PCIF1 PCM1 PCOLCE2 PCSK4 PCSK9 PDE4C PDE6B PDE7A PDIA2 PDPR PELO PGAM4 PGAM5 PGBD1 PGBD4 PHAX PI3 PIK3CD PINX1 PJA2 PLEK PLEKHA5 PLPP6 PMS1 PMS2 PNN PNPT1 PODXL POLD1 POLDIP3 POLR1A POLR1G PPA1 PPIL2 PPP1R12A PPP2R1B PPRC1 PRC1 PRDM2 PRDX2 PRELP PRG3 PRG4 PRR21 PRRC2C PRUNE2 PSD3 PSG3 PSMD2 PTDSS1 PTP4A1 PTPN12 PTPRF PTPRN2 PYGL QNG1 QTRT2 RAB40AL RAD54B RBM19 RBM42 RBM6 RBM7 RECQL RECQL5 REV3L RFC1 RGS12 RNF214 RNMT ROR2 ROS1 RPL14 RRP9 RTP4 RTRAF RXYLT1 S100A11 SACK1A SACK1C SASH1 SCARF1 SCFD1 SCIN SCRN2 SCUBE3 SDR42E1 SELPLG SEMA4F SEMG1 SERPINA10 SERPINA3 SERPINC1 SETD2 SETDB2 SH2D3A SH2D4A SHROOM3 SIGLEC12 SIN3B SKAP2 SLAMF7 SLC16A10 SLC18A1 SLC1A4 SLC6A17 SLC9C2 SLC9D1 SLCO6A1 SLX4 SMG6 SNAP29 SORBS1 SORCS1 SP2 SPARCL1 SPATA17 SPATA31H1 SPATA33 SPATC1L SPATS2 SPICE1 SPMIP4 SPP1 SPRR1B SPTBN1 SRD5A3 SRGAP1 SRRM2 STK31 STPG2 STX10 SVIL SWT1 SYCP2L SYN3 SYNE1 SYNE2 SYNE3 TACC2 TACC3 TAF11 TALDO1 TARBP1 TBX3 TCOF1 TENT2 TEP1 TEPSIN TEX12 TG TGM1 TGS1 THUMPD3 TICRR TIGD1 TIGD7 TKT TLN1 TLR1 TLR4 TMC7 TMED8 TMEM139 TMEM43 TMF1 TMPRSS12 TNFRSF1A TNS3 TOP2A TOR4A TP53RK TPCN2 TRAF6 TRAPPC4 TRH TRIM25 TRIM29 TRIM44 TRIP11 TRIP6 TRMT2A TRMT5 TSACC TSC1 TSHZ3 TSPYL5 TTC14 TTC7A TTLL10 TUBA3E TXLNA TXNL1 UAP1 UBR5 UQCC2 URB2 USP10 USP28 USP42 UTP14C UTRN VAC14 VAV3 VEPH1 VPS13D VPS8 VRK3 VWA5A VWF WAC WDR48 WDR62 WDR64 WNT16 WNT9B WRN WWOX XKR7 XPO5 XRCC1 XRCC3 XRN2 XYLT1 YEATS2 ZAR1L ZBTB46 ZBTB49 ZC3H14 ZC3H3 ZCCHC4 ZDHHC23 ZDHHC5 ZFHX3 ZFYVE9 ZHX2 ZKSCAN5 ZKSCAN7 ZNF14 ZNF18 ZNF217 ZNF224 ZNF235 ZNF236 ZNF284 ZNF318 ZNF35 ZNF358 ZNF432 ZNF445 ZNF45 ZNF474 ZNF479 ZNF514 ZNF536 ZNF556 ZNF57 ZNF572 ZNF611 ZNF654 ZNF681 ZNF682 ZNF705A ZNF782 ZNF844 ZP4 ZSCAN21 ZWILCH
Column: supp_gkv580_nar-01136-n-2015-File004.xlsx-Sheet1-moleculeMotifName
Caption: SUPPLEMENTARY DATA

Paper: PMC4513861
